Paper: PMC9359721
Source: Rummagene, which extracts columns of genes from supplementary tables. Genes are given as human symbols even where the study used another organism, and not in the table's order.

Column: ccr-21-2572_supplementary_table_s1_supps1.xlsx-youngwomen_snvs-CGC_Translocation_Partner
Caption: Click here for additional data file
Genes (37): ALK BCL6 BIRC3 BRAF CAMTA1 CBFB CIITA ERG ETV1 ETV4 ETV6 EWSR1 FIP1L1 FUS HMGA2 JAZF1 KMT2A MECOM MYC NFIB NTRK1 NUP98 NUTM1 PAX5 PDGFRB PLAG1 RAF1 RARA RBM15 RET ROS1 SRGAP3 SSX1 SYK TRD USP6 WWTR1

Column: ccr-21-2572_supplementary_table_s1_supps1.xlsx-youngwomen_strelka_indels-Hugo_Symbol
Caption: Click here for additional data file
Genes (347): A2ML1 AARS2 ABCB5 ACAA2 ACAP1 ACOT12 ACTN2 ADAMTS12 ADAMTS8 ADAR ADGRL2 ADORA3 AGTR2 AGXT2 ALDH1A2 ALDH6A1 ALG2 ANK3 ANKLE2 ANKRD11 ANKRD30B ANKS6 ANO1 APOA2 APOBEC4 APOH ARFGAP2 ARHGEF6 ARID1A ASAH2 ASTN1 ATF6B ATMIN ATP11A ATP1A2 BCAS1 BCAS4 BEND6 BEX1 BHLHE40 BLTP3B BRD10 BRD2 BRD4 BTG1 BTN3A3 C4BPA CAMSAP3 CAND1 CAPN11 CATIP CATSPER2 CCDC170 CCDC171 CCDC33 CCDC66 CD163 CD163L1 CDC42 CDH23 CDSN CEACAM21 CELA2B CEMIP CENPF CEP112 CFAP44 CFAP54 CHD4 CHRAC1 CHRNA3 CIDEC CLTA CLTC COL3A1 CPEB1 CPT2 CREB3L3 CREB3L4 CSAG1 CTNNA3 CYP17A1 DCDC1 DCT DDX3X DENND3 DIAPH3 DMXL1 DNAAF9 DNAH17 DNAH5 DNM1L DOP1A DST DZIP3 EDNRA EEA1 EHBP1 EIF2S2 ENAH EPB41L4B EPHB3 ESR1 F13B FAM135A FAM50A FAT2 FAT4 FBL FBN3 FBXO28 FEZF2 FGD3 FGD6 FIGN FN1 FNDC3B GAB3 GABBR2 GAREM1 GATA1 GATA3 GBP1 GEMIN2 GFPT2 GLB1L2 GNB5 GRIA3 GRK1 GRM1 GSPT1 GTF3C3 GYS1 H1-5 HEATR5B HERC2 HLA-DPA1 HSF5 HTRA4 IDNK IFT172 IL31RA IPO5 ITIH5 ITLN1 IWS1 JAK3 JAML JMJD1C KANK1 KANSL3 KCNG1 KCNK2 KDR KIAA0825 KIF14 KIFAP3 KLHL13 KLK8 KRT6B KRT82 L1TD1 LAMB4 LAMP2 LANCL2 LDB3 LIG3 LPA LRCH3 LRP10 LRRC8A LTBP3 LZTR1 MAGI1 MAN1C1 MAN2A1 MAP2K4 MAP2K6 MAP3K1 MAP4K3 MATN2 MPP2 MSTO1 MT-ND1 MTOR MUC16 MYCT1 NALCN NAPA NAXD NCAPD3 NCOR1 NEK2 NFE2L3 NFKBIA NHS NIN NLRC5 NLRP8 NPL NPM2 NPR2 NRIP1 OGG1 OR2D2 OR5H2 OSER1 PACS1 PALB2 PALLD PALMD PAQR6 PARP4 PBK PCDH15 PCDHB1 PDE4B PHEX PIAS3 PILRA PLEKHA5 PLEKHH3 PLK2 PLOD1 PLRG1 PNMA8A POLH PPM1D PRB1 PRB2 PRLR PRPF40B PSMB7 PSMC3IP PTEN PTPN14 PYCARD QPRT RADX RAP1A RAPGEF3 RAPGEF4 RASAL1 RBM14-RBM4 RBM26 RCHY1 RESF1 RFX7 RGR RGS12 RIF1 RNF123 RNF14 ROR1 RPAP1 RPL30 RPL34 RPL36 RPS25 RRP12 RSKR RTTN RUNX1 SCAF8 SCUBE2 SEC24B SEMA3A SESTD1 SF3A1 SGSM2 SLC25A4 SLC7A2 SMN2 SNIP1 SNX14 SNX5 SOAT1 SPEN SPHK2 SRPX2 SRSF4 SSX7 STAC3 STAG2 STK38 STON1-GTF2A1L STRN STXBP5L SUGP2 SYNE1 SYVN1 TAB3 TAF1D TASOR2 TBCD TCEAL4 TCHH TEAD3 TENM2 TEP1 TLN1 TMED8 TMEM63B TMEM82 TNKS TNNI1 TOE1 TP53 TPD52L3 TRPM4 TRPV3 TSC1 TTC14 TTLL3 TTN UAP1 UBAP2 UFC1 UGT2A1 USH2A USHBP1 USP20 UTP4 VCL VPS13A VPS13B WDFY3 WDR36 WDR48 WDR77 WNK4 ZCCHC14 ZFP36L1 ZFYVE26 ZKSCAN2 ZKSCAN5 ZMIZ1 ZMIZ2 ZMYND8 ZNF175 ZNF20 ZNF385B ZNF518B ZNF630 ZNF823 ZNFX1 ZWINT

Column: ccr-21-2572_supplementary_table_s1_supps1.xlsx-youngwomen_strelka_indels-ESP_GL
Caption: Click here for additional data file
Genes (6): ACTN2 JMJD1C KIFAP3 PRB2 TMED8 ZNF385B

Column: ccr-21-2572_supplementary_table_s1_supps1.xlsx-youngwomen_strelka_indels-HGNC_EnsemblGeneID
Caption: Click here for additional data file
Genes (299): A2ML1 AARS2 ABCB5 ACAA2 ACAP1 ACOT12 ACTN2 ADAMTS12 ADAMTS8 ADAR ADGRL2 AGTR2 AGXT2 ALDH1A2 ALDH6A1 ALG2 ANK3 ANKLE2 ANKRD30B ANKS6 ANO1 APOA2 APOBEC4 ARFGAP2 ARHGEF6 ARID1A ASAH2 ASTN1 ATF6B ATMIN ATP11A ATP1A2 BCAS1 BCAS4 BEND6 BEX1 BHLHE40 BLTP3B BRD10 BRD2 BRD4 BTG1 BTN3A3 C4BPA CAND1 CAPN11 CATSPER2 CCDC170 CCDC171 CCDC66 CD163 CDC42 CDH23 CDSN CEACAM21 CELA2B CENPF CEP112 CHRNA3 CIDEC CLTA CLTC COL3A1 CPT2 CREB3L4 CSAG1 CTNNA3 CYP17A1 DCDC1 DCT DDX3X DIAPH3 DMXL1 DNAAF9 DNAH17 DNAH5 DNM1L DOP1A DST DZIP3 EDNRA EHBP1 EIF2S2 ENAH EPB41L4B EPHB3 ESR1 F13B FAM135A FAM50A FAT2 FAT4 FBL FBXO28 FEZF2 FGD3 FIGN FN1 FNDC3B GAB3 GABBR2 GAREM1 GATA1 GATA3 GBP1 GEMIN2 GFPT2 GLB1L2 GNB5 GRIA3 GRK1 GRM1 GTF3C3 GYS1 H1-5 HEATR5B HERC2 HLA-DPA1 HTRA4 IDNK IFT172 IL31RA IPO5 ITIH5 ITLN1 IWS1 JAK3 JMJD1C KANK1 KANSL3 KCNG1 KCNK2 KDR KIAA0825 KIF14 KIFAP3 KLHL13 KRT6B L1TD1 LAMB4 LAMP2 LANCL2 LDB3 LIG3 LPA LRCH3 LRP10 LRRC8A LTBP3 LZTR1 MAGI1 MAN1C1 MAN2A1 MAP2K4 MAP3K1 MAP4K3 MPP2 MSTO1 MTOR MYCT1 NALCN NAPA NAXD NCAPD3 NCOR1 NEK2 NFE2L3 NFKBIA NHS NIN NLRC5 NPL NPM2 NPR2 NRIP1 OGG1 OR2D2 OR5H2 OSER1 PACS1 PALLD PALMD PAQR6 PARP4 PBK PCDH15 PCDHB1 PDE4B PHEX PIAS3 PILRA PLEKHA5 PLK2 PLOD1 PLRG1 POLH PPM1D PRB2 PRLR PSMB7 PTEN PTPN14 PYCARD QPRT RADX RAP1A RAPGEF3 RAPGEF4 RASAL1 RBM14-RBM4 RBM26 RCHY1 RESF1 RGR RGS12 RIF1 RNF123 RNF14 ROR1 RPAP1 RPL30 RPL34 RPS25 RRP12 RUNX1 SCAF8 SCUBE2 SEC24B SEMA3A SESTD1 SF3A1 SLC25A4 SLC7A2 SMN2 SNIP1 SNX14 SNX5 SOAT1 SPEN SPHK2 SRPX2 SRSF4 SSX7 STAC3 STAG2 STK38 STON1-GTF2A1L STRN STXBP5L SUGP2 SYNE1 SYVN1 TAB3 TAF1D TASOR2 TCEAL4 TCHH TEAD3 TENM2 TEP1 TLN1 TMEM63B TMIGD3 TNKS TNNI1 TOE1 TP53 TPD52L3 TRPV3 TSC1 TTC14 TTLL3 TTN UAP1 UBAP2 UFC1 USH2A USHBP1 USP20 UTP4 VCL VPS13A VPS13B WDFY3 WDR36 WDR48 WDR77 ZCCHC14 ZKSCAN5 ZMIZ1 ZMIZ2 ZMYND8 ZNF175 ZNF20 ZNF385B ZNF630 ZNF823 ZNFX1 ZWINT

Column: ccr-21-2572_supplementary_table_s1_supps1.xlsx-youngwomen_strelka_indels-HGNC_EnsemblIDsuppliedbyEnsembl
Caption: Click here for additional data file
Genes (335): A2ML1 AARS2 ABCB5 ACAA2 ACAP1 ACOT12 ACTN2 ADAMTS12 ADAMTS8 ADAR ADGRL2 AGTR2 AGXT2 ALDH1A2 ALDH6A1 ALG2 ANK3 ANKLE2 ANKRD11 ANKRD30B ANKS6 ANO1 APOA2 APOBEC4 APOH ARFGAP2 ARHGEF6 ARID1A ASAH2 ASTN1 ATF6B ATMIN ATP11A ATP1A2 BCAS1 BCAS4 BEND6 BEX1 BHLHE40 BLTP3B BRD10 BRD2 BRD4 BTG1 BTN3A3 C4BPA CAMSAP3 CAND1 CAPN11 CATSPER2 CCDC170 CCDC171 CCDC33 CCDC66 CD163 CD163L1 CDC42 CDH23 CDSN CEACAM21 CELA2B CENPF CEP112 CHD4 CHRAC1 CHRNA3 CIDEC CLTA CLTC COL3A1 CPEB1 CPT2 CREB3L3 CREB3L4 CSAG1 CTNNA3 CYP17A1 DCDC1 DCT DDX3X DENND3 DIAPH3 DMXL1 DNAAF9 DNAH17 DNAH5 DNM1L DOP1A DST DZIP3 EDNRA EEA1 EHBP1 EIF2S2 ENAH EPB41L4B EPHB3 ESR1 F13B FAM135A FAM50A FAT2 FAT4 FBL FBXO28 FEZF2 FGD3 FGD6 FIGN FN1 FNDC3B GAB3 GABBR2 GAREM1 GATA1 GATA3 GBP1 GEMIN2 GFPT2 GLB1L2 GNB5 GRIA3 GRK1 GRM1 GTF3C3 GYS1 H1-5 HEATR5B HERC2 HLA-DPA1 HSF5 HTRA4 IDNK IFT172 IL31RA IPO5 ITIH5 ITLN1 IWS1 JAK3 JAML JMJD1C KANK1 KANSL3 KCNG1 KCNK2 KDR KIAA0825 KIF14 KIFAP3 KLHL13 KLK8 KRT6B KRT82 L1TD1 LAMB4 LAMP2 LANCL2 LDB3 LIG3 LPA LRCH3 LRP10 LRRC8A LTBP3 LZTR1 MAGI1 MAN1C1 MAN2A1 MAP2K4 MAP3K1 MAP4K3 MPP2 MSTO1 MTOR MUC16 MYCT1 NALCN NAPA NAXD NCAPD3 NCOR1 NEK2 NFE2L3 NFKBIA NHS NIN NLRC5 NLRP8 NPL NPM2 NPR2 NRIP1 OGG1 OR2D2 OR5H2 OSER1 PACS1 PALB2 PALLD PALMD PAQR6 PARP4 PBK PCDH15 PCDHB1 PDE4B PHEX PIAS3 PILRA PLEKHA5 PLEKHH3 PLK2 PLOD1 PLRG1 PNMA8A POLH PPM1D PRB2 PRLR PRPF40B PSMB7 PSMC3IP PTEN PTPN14 PYCARD QPRT RADX RAP1A RAPGEF3 RAPGEF4 RASAL1 RBM14-RBM4 RBM26 RCHY1 RESF1 RFX7 RGR RGS12 RIF1 RNF123 RNF14 ROR1 RPAP1 RPL30 RPL34 RPL36 RPS25 RRP12 RTTN RUNX1 SCAF8 SCUBE2 SEC24B SEMA3A SESTD1 SF3A1 SGSM2 SLC25A4 SLC7A2 SMN2 SNIP1 SNX14 SNX5 SOAT1 SPEN SPHK2 SRPX2 SRSF4 SSX7 STAC3 STAG2 STK38 STON1-GTF2A1L STRN STXBP5L SUGP2 SYNE1 SYVN1 TAB3 TAF1D TASOR2 TBCD TCEAL4 TCHH TEAD3 TENM2 TEP1 TLN1 TMED8 TMEM63B TMEM82 TMIGD3 TNKS TNNI1 TOE1 TP53 TPD52L3 TRPM4 TRPV3 TSC1 TTC14 TTLL3 TTN UAP1 UBAP2 UFC1 USH2A USHBP1 USP20 UTP4 VCL VPS13A VPS13B WDFY3 WDR36 WDR48 WDR77 WNK4 ZCCHC14 ZFP36L1 ZFYVE26 ZKSCAN2 ZKSCAN5 ZMIZ1 ZMIZ2 ZMYND8 ZNF175 ZNF20 ZNF385B ZNF518B ZNF630 ZNF823 ZNFX1 ZWINT

Column: ccr-21-2572_supplementary_table_s1_supps1.xlsx-youngwomen_strelka_indels-HGNC_PreviousSymbols
Caption: Click here for additional data file
Genes (100): A2ML1 AARS2 ACAP1 ADGRL2 ALDH6A1 ANKLE2 APOBEC4 APOH ARFGAP2 ARHGEF6 ASTN1 ATF6B ATP1A2 BEND6 BRF1 CAMSAP3 CCDC170 CCDC171 CEP112 CLTC COL3A1 CYP17A1 DCT DDX3X DIAPH3 DLG2 DNAH17 DOP1A DST EPHB3 ESR1 FAM135A FEZF2 GABBR2 GRK1 GYS1 H1-5 HLA-DPA1 IDNK JMJD1C KANK1 KANSL3 KCNG1 KIAA0825 KLK8 KRT6B KRT82 LANCL2 LDB3 LRRC8A LTBP2 MAGI1 MAN2A1 MAP2K4 MAP2K6 MAP3K1 MAP4K3 MT-ND1 NALCN NFKBIA NLRP8 NPL OR2D2 OSER1 PALMD PARP4 PDE4B RBM26 RCHY1 RESF1 RFX7 ROR1 RRP12 SCAF8 SEMA3A SGSM2 SLC7A2 SRSF4 SUGP2 SYNE1 TAB3 TAF1D TASOR2 TCHH TEAD3 TENM2 TMED8 TMEM63B TTN UAP1 USH2A VPS13A WDR36 WNK4 ZFYVE26 ZKSCAN2 ZKSCAN5 ZMIZ1 ZMYND8 ZNF385B

Column: ccr-21-2572_supplementary_table_s6_supps6.xls-Sheet1-Hugo_Symbol
Caption: Click here for additional data file
Genes (68): ABCC2 ACADM ACADS AR ATM BCO1 BRCA1 BRCA2 BTD BUB1B CAPN1 CD36 CFTR CHST8 CLCN1 CNGA3 COL7A1 CPT2 CTH DBH DHCR7 ENO3 ENTPD5 EVC F11 F2 GAA GBE1 GCDH GJB2 GLUD2 HOGA1 LPL MEF2A MOCOS MPO MVK NHERF1 PADI3 PALB2 PDE6B PEX7 PHYH PINK1 PRIMPOL PRSS1 RIPPLY2 RNASEH2B RSPH1 RTEL1 SAA1 SERPINA3 SERPINB8 SERPIND1 SLC34A3 SLC3A1 SLC5A2 SLC6A19 SMPD1 SPG11 SPG7 STXBP1 TBX1 TMEM107 TP53 TPK1 TRMU ZEB1
